Paper: PMC12523053
Source: Rummagene, which extracts columns of genes from supplementary tables. Genes are given as human symbols even where the study used another organism, and not in the table's order.

Column: 12935_2025_Article_3994.nxml-Table_1-Gene
Genes (10): VEGFA MMP2 MMP9 GAPDH IL6 STAT3 CD274 GATA3 IL10 IL17A
